Source: Rummagene, which extracts columns of genes from supplementary tables. Genes are given as human symbols even where the study used another organism, and not in the table's order.

Genes (10): GAPDH, IL10, IL13, IL17D, IL17F, IL2, IL4, IL6, LITAF, TNFSF15
Column: ajas-25-3-382-12.pdf-3-1

Paper: PMC4092964
